Paper: PMC12423296
Gene lists read by software from the paper's tables and supplementary files (Rummagene). Names were converted to human gene symbols, whatever the organism studied; row order is not kept.

Column: 41467_2025_63251_MOESM4_ESM.xlsx-s1-Fig1e_TopGenesPerCluster-Unnamed_7; 41467_2025_63251_MOESM4_ESM.xlsx-s1-Fig1e_TopGenesPerCluster-Unnamed_8
Genes (156): VIPR1 EXT1 MYOM1 F13A1 ADGRL2 PRKCB ORM2 PTPRT COL4A1 BNC2 POR CRHBP SAA2 HPX GATA4 NDRG1 MYO1D WSB1 CACNA1C LBP PDE3B LEPR HP VCAN RIPOR3 IVNS1ABP CFHR3 CYP2C9 ANO2 LILRB1 ULK4 RASGRF2 SIPA1L1 COL25A1 MCTP1 FGB SLC2A3 DTNA MLXIPL ADH4 NTN4 CCND3 RBP4 MT1F HSD17B6 SERPINE1 CHST9 PKHD1 ADAMTS9 AKAP12 PLOD2 ADAMTSL1 FAT1 SLC4A7 THBS2 CLEC4G C1R STC1 RELN CLEC4M MARCO IGFBP3 MYO9A PLXDC2 MT1X CCDC102B SLCO2A1 HAMP NAV3 TSPAN7 ZNF331 AGPAT4 RUNX1 NALCN NPL SYT1 ARHGEF3 TTR RBMS3 NIBAN1 BMPER PCDH7 PTH1R BICC1 OIT3 TANC2 RFX2 NFATC2 TFRC ITGAX CREB5 KALRN KCND2 MPPED2 SYTL3 CRP TPM1 TCF7L2 SH3PXD2B LPA DSCAM FMNL2 SAA4 STAB1 SPP1 SVIL NCKAP5 SLC16A10 DACH1 NDST3 ORM1 DEPTOR PITPNC1 PCSK6 MT1G CADM2 COL8A1 RIPOR2 MTSS1 TCF4 ADAMTS13 VWF SAA1 PLIN5 HS3ST2 SLC22A15 GLIS3 NR1H4 SERPINA3 INSR SIGLEC1 NKAIN2 SPINK1 EMP1 PALMD PTP4A1 ATP1B3 TMTC1 SOX5 GEM AMBP SPRY1 KLHL29 SFMBT2 LITAF FGF13 HMOX1 CHI3L1 CD5L IGFBP5 ATRNL1 PECAM1 ACSL4 LIFR GC CR1

Column: 41467_2025_63251_MOESM4_ESM.xlsx-s20-Human_Nichenet_Input_Genes-Unnamed_1
Genes (59): KRT18 POU5F1 KRT8 ABCB1 OTC CTNNB1 AHR NR1H2 FAH SOX17 UGT1A6 PPARG ABCG2 FOXA1 ALB HIF1A UGT2B7 CYP3A7 FOXA2 CYP3A4 CYP7B1 CYP1A2 SOX2 CYP7A1 ONECUT1 GLUL AFP PAH ASGR1 CYP2D6 CYP2B6 NR1H3 HNF1B UGT2B10 ABCB11 KRT7 NR1H4 PPARA UGT1A1 DLK1 CYP2C19 UGT2B17 ABCB4 CYP1A1 NANOG KRT19 HNF1A HNF4A CPS1 SERPINA1 ABCC4 NR1I2 UGT1A9 SLC10A1 MET SOX9 ABCC3 CYP2C8 CYP2C9

Column: 41467_2025_63251_MOESM4_ESM.xlsx-s22-Human_SAH_all_AS_MATS_JCEC-Unnamed_4
Genes (686): SEMA4G TCAF1 SLC22A7 CAMK2G FUS SAFB2 ARL5B HNRNPL RPS6KC1 GGACT QKI BCLAF1 CAMSAP1 PEX13 SLC44A1 SCN7A PAPSS2 ZNF143 HP EIF2A TNFRSF10B MGAT1 ABCD3 SLC38A4 TPM1 TMEM45A HSPG2 BCO2 SMAP1 DNAJC25 SLC29A1 RARS2 PLCG1 XPO1 PI4KB UACA PCNT MAEA PKIG MAP4 ELMOD3 HGFAC TCIRG1 ASL GOLGA3 TBC1D17 FBXO9 METTL17 UBXN2B SSX2IP MAPK12 MALT1 SLC27A2 SYNRG LETMD1 TESC AKAP7 RUNX1 PFDN1 TFB2M VEGFA HIF1A KTN1 ODR4 ZNF3 A1CF MRPL37 ZBTB17 SNX10 PHF11 ATP6V0A1 ADH1C SH3D19 CLEC7A PAPOLA KIAA1217 RETREG3 PDE8A IFI44 DGKD NELFCD SLC66A1 MATR3 JAML CSPP1 NFATC3 NFIC BRAF SNRNP70 EXOC6 MDM4 PARK7 C1orf162 PHF3 ARHGEF40 PCCA XPNPEP1 PARP2 AFMID EPB41 BAZ2B ARNT MGA PHPT1 ZC3H14 ELP2 TRAPPC13 SPTAN1 FAM111A ZNF195 TRMO CLASP1 KLC1 ETFDH PRRC2C DNAJC4 SPART ZFX ANKRD17 MPDZ CPLANE1 SLK FMO4 SNRK LZTR1 ADSL NABP1 HNRNPH3 FYRD1 MFHAS1 OTUD6B CDC16 TIAM1 ZNF862 PIEZO2 RBBP8 TBCE SLC17A4 ANAPC5 PRMT2 SERPINA3 MTSS1 NCOA6 HNMT MFAP3L ATXN3 FARS2 DENND2B RPS5 FGFR3 BAZ1A ATL3 THRB CD86 BLNK TSSC4 CYP20A1 ACAT1 HSD17B6 LPCAT3 CDK13 DENND3 CALD1 ASPG CAMK2D SLFN11 CSTPP1 PREPL SCMH1 G3BP2 TBL1X SAMD4A MS4A7 DMAC2 LYRM1 ATG7 FAT4 COX7C GPCPD1 NVL TMEM53 BTN3A3 EXOC7 DDX39B ENOPH1 CACYBP CAMLG LARP1B TMA16 TMEM175 TBXAS1 TNRC6B ZMYM5 MASP2 GPS1 KRIT1 RMDN1 MIMS1 AFDN ACY1 UHRF2 MIX23 ZNHIT1 TMEM70 GOLGA4 ARIH2 CRYZ NF1 ARHGAP9 RANBP10 ZCCHC9 SPATS2L SMYD2 TPRG1 DYSF SECISBP2 AOX1 USO1 MYO5C INTS15 OXSM EFCAB14 NADK2 ZNF655 CYP4A11 DNAJC19 CDK5RAP3 TIPARP PAXX ADHFE1 GRB2 KLHL28 COP1 CFHR1 ZBTB10 PCGF3 QTMAN TACC1 PDGFA PPHLN1 IL1R1 HPS1 PYROXD2 NDUFAF7 MTMR4 ANO1 CDC37L1 HGD CP KLHL20 IL17RC PHYKPL HAUS2 MAP3K13 CFAP221 IL18R1 MAGED2 RBM25 ASPH APOL3 SLC43A3 SHROOM1 KCNMA1 ACAA1 APLP2 SAT2 DDAH1 ANKHD1 CD36 FTH1 PTK2 ANKRD11 CREB1 PARL KIAA0040 NPC1 SEC31A ERMARD NCOR1 APBB2 FABP4 GOSR2 RNF121 MBNL1 SLC37A4 HIPK3 TET2 EFNA1 EIF4H PPP2R5C RBM23 ENAH WDR44 ZFAND3 RAPGEF1 CCDC126 LMTK2 GTPBP8 REX1BD NIPA2 TMEM234 ITCH ADGRF5 RECQL AKAP13 HNF1A CEP95 PDLIM2 KAT2A L2HGDH ALKAL2 DPH6 GOLGB1 UMAD1 ZDHHC20 POGZ FBXO38 DNM2 RAB9A PPP1R21 ADAT1 RESF1 SERPINA5 INO80E GSDMD CD4 INTS10 SORBS1 CHTOP COL5A1 DRG2 CCNT2 WWC1 ENKD1 KARS1 MYO9A CCL4 FTCD SHOC2 AASDH MICAL3 ZNF638 CTNND1 NLRX1 TPST1 SLC7A7 SLC25A45 PPP2R5A OGT NDUFA7 TDG EVI5 ZFYVE19 ATP11C OSBPL1A NISCH IGFLR1 LYST CCDC112 SLC17A9 CYTH1 FBXL4 GAB1 BRD1 IKZF1 ATP9B USP8 KDM5A ATP5F1C KRAS ZNF75A LUC7L3 TRIP11 RWDD3 USP32 LRRFIP2 MRPS7 NOSTRIN SPOP CRELD2 ZBTB7B ZNF140 DCAF6 SLF2 FAM149B1 ZNF608 RPS24 LMAN1 TTC3 MRPL33 SFXN2 ARID2 WDR27 NDUFS5 KANSL2 PPP6R2 MRM3 RPS6KA4 MYL6 PCYT2 LTA4H SMAD2 ACADVL CAST SALL1 INSR EPB41L2 ZBTB38 GLS MICAL2 STARD5 IGFBP7 APOE ZNF587B SMPD1 EIF2B1 PDP1 SENP2 PPRC1 SH3YL1 TNS3 CDHR5 KLHDC4 TAF15 SELENOI COL12A1 GLYCTK SNX14 PARP6 SMC4 NKTR GALK2 ACADSB PRPF39 SLMAP ITIH4 PHYHD1 ALKBH6 PTCD2 ARHGEF10L NBR1 MLPH EIF3M MTCH1 DHX33 TDRD3 NFE2L1 TRMU KCTD20 CACUL1 PLD3 DYNC1LI2 ZFYVE27 ZSWIM8 MECP2 OPA1 SLC9A8 SRSF6 GPR137B ADGRG6 FGGY KAT2B MAP2K4 NSUN4 HAO1 ALB IL17RB CARD19 NDRG2 SELENOP ANXA9 POLR3H PPIP5K2 PGLS PFKM ZNF567 CD44 RNASET2 ANAPC11 PTPN12 CNOT2 ADAMTS9 HBP1 DENND1B FAXDC2 JADE2 DMTF1 BLTP1 PRKDC ZNF202 CYP3A5 FAM13B ZCCHC14 UFD1 UQCRH PIK3C2G NIT2 PCNX1 CYRIB EWSR1 MYO9B PDXDC1 NASP ZMYM2 IFI27 PYROXD1 WSB1 GSTM4 CASP1 PTPN3 ARID1B PRG4 EXOSC9 SOX5 SLC7A2 GRB10 MTRR THEMIS2 MAP3K7 QRICH1 ST6GAL1 PHF20L1 CCNL2 SAMD9L TRIM14 SLC17A2 RHNO1 MCCC2 PARP8 YTHDF2 MITF EPB41L5 MASP1 PBRM1 ENOSF1 FGB VMP1 PEX19 LSM7 COQ6 CLK1 TMEM116 MYO1B ACCS ZBED11 MCC NAAA CERS5 COBLL1 IMPA1 ETFA GRAMD4 FYB1 EIF3L MAVS DOCK9 PKP4 AMDHD1 CRTC3 PIN4 FAAH TRA2B FASTKD1 ERMP1 TNS1 TULP4 CYP2C19 EI24 ACACA PDLIM5 CNOT8 MORF4L2 MARK3 TFPI CD46 PCNX4 ABHD2 DHRS4L2 SYTL2 APC IVNS1ABP PRMT7 ENTPD5 PARD3 ARMC10 PRDM2 PTPRD TRPT1 CPS1 RIC1 GOLGA2 SIDT2 RBM5 FAM91A1 SHROOM3 RNF217 FLNA LMO7 ADPGK XRRA1 ACTN1 DBNL XAF1 NBN BCR CAPRIN2 INTS8 ZBTB21 ZBTB43 DCAF7 YBX3 EPN1 DHTKD1 DEF8 CHID1 TBC1D5 CLK4 RBM6 NFKBIZ VPS26A IRAK4 ZNF780A MTHFD2 DYRK4 SRSF5 UAP1 FLNB CENATAC BCL2L13 PHLDB1 ACP1 MRPS22 NSDHL SYK NT5C3A DMXL1 UPF3A SERPINE1 PDHX RFC2 C9 TMEM25 DNAJC22 UIMC1 GGT1 CPNE2 AP1B1 SPAG9 TUG1 H2AZ2 TTLL3 FAM13A DAG1 MIOS STX17 RPAP2 SHFL SORBS2 GLMP RAP1B GANC RTN4 ZBTB16 ADH4 MARF1 CCM2 FHL2 ATP13A3 NR1H3 INPP5B TMEM87A TMBIM1 DRAM2 USP33 IFT88 CCN4 SLC11A1 CFAP36 KDM3B GEMIN7 VPS13D POMT1 BROX CYP2C18 BCHE UBE2Q1

Column: 41467_2025_63251_MOESM4_ESM.xlsx-s23-Human_AC_all_AS_MATS_JCEC-Unnamed_4
Genes (776): DOCK6 LILRB5 DOCK5 RPS6KA4 IP6K1 CFH SHROOM3 GPS1 TTC13 IL17RC ERBIN BCLAF1 AKAP11 EWSR1 CDC16 SLCO1B3 SHOC2 SMPDL3A SLC7A2 APLP2 CAPN10 SOD1 PTK2 EPG5 IFI44 MGME1 TPRG1 CASP10 CRK DMXL1 SPAG9 APOE PKHD1 SLC39A5 KAT7 MTO1 RNF14 TTC7B TET2 RNF217 MBD1 CD2AP GK INO80 PAPSS2 CHKB SLC25A42 CALD1 AKT1 ATP11C RWDD2B SEC31A NDUFAF7 NT5C3A NCOA2 LIN54 SLC4A7 HOGA1 OPA1 ATP11A ZFYVE27 HGD ZBED11 RABEP1 MYL6 AKAP9 DTX3L MATCAP1 LRIG1 ERVK3-1 SECISBP2 PIH1D1 LMO7 CBFB PPP2R5A PRDM2 CCDC6 CFHR1 TSLIG1 SLC25A26 CYP2C19 ZNF655 SLCO2B1 COLEC11 G3BP2 CREB3L3 KANSL2 IVNS1ABP ADGRL2 COG5 MARCHF6 MTDH HPS5 AKAP8 RBM6 NDUFB5 RAB34 HOOK3 PSD3 KCTD3 PCK1 DGUOK HPR DOCK9 NFE2L1 CHID1 MLPH TMEM230 ZNF91 IL1R1 ABI1 PTGR1 MTCH1 ANGPTL3 BROX RRP1B CARD19 MRTFA DNAL4 CYREN ESPN KCTD20 MT1G CARD8 IRAK4 LGALSL ASL ZNF410 GANC CCNL2 PITPNM2 NRBP2 SLC29A1 AUP1 DENND4A PINX1 TRIP12 PAOX ACAD10 APBB1IP STT3B FGD4 BRWD1 CAPRIN2 NDST1 TEP1 HYAL1 STAT6 IL17RA RDH5 WARS1 ARID4A TRMU UQCRH PXK UBR1 FAF1 CRYZ SLC67A1 ZBTB38 VDAC1 KTN1 ALDH16A1 TJP1 AGL GOSR2 LYPLA1 TULP4 CRTAP LDHB FLOT1 MAP3K13 SREK1 CRAT EPHX1 ABCD4 SYVN1 BIRC6 OXSM MTX2 DENND4C AP5M1 FCGRT HMGXB3 RMDN1 TPST1 PANK2 ATP8B1 ERMAP TLE1 PRP4K TMEM116 GSN TBC1D1 SLC25A23 FAT4 PNPLA8 TBC1D5 FAXDC2 ENGASE GLDC CP ALB HDAC10 ENOSF1 NDRG2 EHBP1L1 ELOC SERPINF2 ELOVL1 CERS2 MICAL2 PPP6R2 FGFR1 FASTKD1 ARID1B PARP6 ABI3BP METTL17 HYCC1 BOK MRPL47 CA5A NDUFS4 LARP4 MARF1 LIME1 ING4 SEC24A TIA1 EPB41 GLTPD2 R3HCC1L DDX50 WDFY1 SEPTIN6 PKIG PGD FCGR3A CASP8 PPIG MTHFD2 ZSWIM7 N4BP2 NDUFA10 RNF170 MMAB MOGAT2 SCMH1 SALL1 ERLIN1 ZZEF1 INTS7 SIRT5 ARFGEF2 PSMA4 TBC1D17 DHODH MED6 DNM2 FHL2 SENP6 HP AGXT MBNL1 RPS24 FAABTP GSTZ1 PNPO CNOT2 TRNAU1AP RUFY1 HGFAC ZNF598 PDGFA ZC3H14 SLCO1B1 MIB2 PDIA3 BCO2 DDX39B FOXN2 SNX14 MET USP53 ATP5PB TOPBP1 NADK2 SRSF5 MORF4L2 FDPS EIF4H AMT SLC20A2 NAA60 UBE3A DCAF7 ZC3H13 MRPL33 PTH1R KLHDC2 RBBP8 LONP2 ING3 NDUFS5 ARIH2 TMEM184A AGTR1 MRRF ZBTB7B SLC22A9 MDM4 MPDZ FAM135A MRPL48 ABCG5 STUB1 CLEC16A ACSL1 GOLIM4 TMEM263 PPM1M D2HGDH ARHGEF40 TNPO1 SELENOF ALDOC ACADVL PCED1A PTGES3 UBE2Q2 LRRFIP2 PROS1 TANC1 FGL1 RTF2 ABHD16A FAM111A SLC35D2 EIF3M CAMK2G TNS3 YTHDF1 GOLGB1 APOL1 PLEKHM2 ZBTB43 SERGEF GAB1 ITGB1BP1 NUP43 DAB2 SNRNP70 TMA16 NBR1 TSPAN3 GLT1D1 CRB3 DUS1L SULT2A1 B4GALT3 ZDHHC20 OGT APBB2 RBM5 RPS6KC1 TUT4 CIRBP SORBS2 RUFY3 GRAMD1C MOCOS SLC9A8 CYBC1 FYB1 INF2 IFT122 CERS4 ATP9B MATR3 GRB14 JAML SLC44A1 HADHA LEPR TXNDC9 WDR37 MFF ASGR2 PIKFYVE ABHD2 ATP13A3 ODR4 DYM ADGRF5 CEP43 UXS1 TPM1 CALR ORC3 USO1 TRAPPC9 CIZ1 TRIM41 STK16 GSTM4 ERICH5 KAT2A PDLIM7 KLHDC8B RNF185 ARID2 PRRC2C ANKRD11 TUBGCP6 THNSL2 CHP1 PARP8 PI4KB LZTR1 SLC44A3 CPSF6 MBD4 ARMC10 HRAS IGFLR1 DPP9 AFDN ELOVL6 DEK ZNF202 INTS10 GCKR RNF2 HSD17B6 TRMT2B MARCHF2 PFKM FBXO22 GALNT11 GLUD1 NIT2 CYP2D7 RHOT1 ITIH4 TFPI TMEM45A SLK SEC23A ZBTB21 YLPM1 PLSCR4 CDK14 TACC1 FER SFSWAP ZNF106 BMAL2 DAB2IP SLC75A1 GLS2 TCF7L2 NCOR1 ANXA9 FAAP20 QKI FYRD1 TRAPPC10 DDO MAOB PLXNB2 ATXN2 SYNE2 ANKRD17 PVR NMRAL1 EXTL3 THADA CELF1 GLS CRCP SLC25A39 CNOT8 CAST HEMK1 REPS1 TAF13 KANK1 NUBP1 ACTR6 MAP4 SNX17 OFD1 PDLIM2 ADPGK RBPMS RNF167 DCAF11 CCNH KIAA1191 TLK1 TRMT1 USP40 TM9SF2 RESF1 FAM149A MCRIP2 RGL3 CLK1 FNBP1L SLC35F5 SLC39A9 ARHGEF10L TMEM161A FGFR3 PGAP2 MFSD8 SUN1 RAP1GDS1 FGB ANAPC10 GUF1 SUMO3 GOLGA4 PHLDB2 NUMB A1CF PCNX1 TRIT1 TMBIM1 PML PARP2 ENPP1 ABLIM3 ARPC1A RAP1B TMX3 DPYD ESR1 DNAJC15 ETNK2 DAP3 CSPP1 ADGRG6 TNFRSF10B ANAPC11 HNRNPC UPP1 ITGAE TLR4 RBM23 CYP39A1 CSNK1D TCN2 VIPR1 SLC33A1 ALS2CL HNRNPK DNM1L CCNDBP1 SGMS1 CANX TMEM175 ADI1 STAG1 RNF130 PCNX3 ZNF326 SLC2A8 USP8 TMEM126A EPB41L4B MICAL3 REX1BD MYSM1 PBRM1 RHEB FPGS SENP2 LPP ABCA2 ANKRD12 RBM39 TCEAL8 TMBIM6 WDR20 CDK5RAP3 ZNF75A IFTAP TESC HEATR5B PTPN12 SPTAN1 ANKHD1-EIF4EBP3 MPHOSPH9 GORASP1 TATDN1 SYNRG CYP3A43 INTS3 KNOP1 ANO1 PECR TRAPPC6A IGSF23 LAPTM5 IL17RB DNAJC22 RALGPS2 EMC7 ST6GAL1 UPF3A CTIF GBE1 RNFT1 PPP1R21 NDFIP1 PAPOLA HNRNPH1 STEAP3 GTPBP8 REPIN1 EXOC7 UMPS MTA1 DRG2 SMPD1 MARK3 BBS1 SLC25A45 DNMT1 AP1G2 ABCG8 SHH XPO1 PCCA NEDD4 ARHGAP12 DMTN DCAF6 MTRR CLEC7A NR1H4 RPL22L1 CYP3A5 CYTH1 MCCC1 CHN2 YBX3 LYRM1 STIM1 UIMC1 PDLIM5 RAB9A TNRC6B SLC22A23 PGLS PDSS1 FAHD2A PHACTR2 ACTN1 ZNF608 ADAR PDZK1 CDK4 HP1BP3 GMFG SLC38A4 TMEM59 SMIM11 TK2 LRP5 CACUL1 XRN2 THRB SLC2A9 GPCPD1 BTAF1 CTNNB1 CPS1 PRMT2 AFMID ARL14EP TATDN3 TBC1D14 SIDT2 MSH6 VPS13D JAM2 SMAD5 IFITM2 COL6A3 NCOR2 PIGG PLXNB1 SCN7A CASK HIF1A KIAA1328 PARD3 PALM2AKAP2 ASH1L RUNX1 NIPA2 MGA PARP9 EVI5 FAM114A1 FECH LARP1B PUS10 NFATC3 APP DNAJB4 SERPINA5 RPS15A CNDP2 SPEN ADH4 PI4KA ELMOD3 AKR1C2 FMO4 FCHSD2 NCOA6 SPOP BRPF1 GTPBP10 UROC1 PARP12 DPH5 NECAP2 SNX1 INTS11 LETMD1 AMBP TRIP11 SLC43A3 VPS50 CSTPP1 PEX13 FDFT1 ADSL ZMYM2 ZNF207 KIAA1217 KMT2A QTRT1 MITD1 PHF3 CYB5A MXRA7 ARHGAP15 SLMAP ZHX3 BLTP1 MAP2K1 ARMC8 TCAF1 SLX9 GABARAPL1 RND3 CDCA7L ETHE1 DHTKD1 FGFR2 TCEAL3 GLYCTK COL12A1 BMP1 ARHGAP27 ITCH EPS8L2 COX7C MDFIC PSMD1

Column: 41467_2025_63251_MOESM4_ESM.xlsx-Response_to_Reviewer_Figures-Unnamed_0
Genes (572): MACF1 SLC17A3 KANK1 NT5C2 EHHADH SLK GLB1 MINPP1 NAP1L1 ZC3H4 KANSL3 SPATS2L LPXN TMEM8B BRF1 PLEKHA7 STARD13 SLC1A3 ECE1 BCL2 PYGL CAVIN2 GOT1 ANKRD17 PNKD SPSB1 AXL TTC21B ZFAND3 GATD1 SRPK2 DUSP14 ACTN4 STK40 ELK3 RPTOR RBFOX2 WIPI1 PEX6 CNNM4 THSD7A NIPBL SSH1 CCSER2 DEPDC5 LXN NUMB ABCG1 GXYLT1 USP30 KLF10 CBL NUDC PAPSS2 HTRA1 ACKR5 ITGAX GNB5 SVIL CASP9 TSPAN9 MSRA HPX TGFB2 HMGCS2 IPPK IL1RN FAT1 LIMS1 MICALL1 ARHGEF38 NFIX MICU1 PCOLCE2 VPS13D SLFN5 UHRF1 PEMT CORO1C KPNA3 HAO2 FAM117A IARS2 MYO1E HMOX2 CSAD HTR7 FAXDC2 EPB41 ZCCHC8 TRIP12 MAST2 DEPTOR KLF15 PLIN3 PI4KA MPDZ ESYT2 SPRED2 NR2F2 LRP8 HSPG2 MTHFD1L ATP2B4 RBM14 NCOR1 GLS MBTD1 VPS37B DRAM1 HDAC4 WWP2 ARHGEF2 BACH2 IGF2R CAB39 STAU2 MANBAL MVP ANKRD13A ARID1B CIBAR1 TMEM169 ACBD5 EEIG2 AK2 SORL1 NOS2 OTULIN MGAT5 B4GALT5 FARSB HECTD4 HMGXB4 ST7L MBOAT1 FAM13A AHCYL2 NFASC FYN GSTZ1 RASA2 TM4SF1 TNPO1 USP47 EPN2 PELI1 KLHL29 GFPT1 HSPA1B RAPGEF1 SZRD1 MLH1 FANCC SLC12A7 CUBN TBC1D1 GREM2 CFLAR VGLL4 PDGFRA SYNJ1 AMOTL1 CYBA MAP6D1 TPST2 LNPEP DIAPH1 ELOVL5 GBP2 SLC39A11 APOC2 LAMA3 TBL1XR1 RABL3 AGL LAMP1 PLAAT2 ELP2 NADK ALG9 FBXO32 PARK7 TARS1 ATAD2 ADH4 ZBTB16 SH2B3 SGMS1 GBP7 CAPN3 PHAF1 TXNIP SHMT1 EMP2 LZTFL1 ANKH MRTFB DAB2 HADH NSMAF FAM149A EEPD1 UMAD1 DCBLD1 ASPA BAZ2B ETS1 PACS1 FBXW7 DYNC2I1 SPAG17 ATG5 PKM NCK2 COMMD1 RASAL2 PPP2R3A CLIC1 SAMD4A SEC24D SERPINC1 ZNF254 SKP2 THRSP TTC36 TRIM44 MYADM ISM1 SPP1 GPR180 DOCK7 OPA3 SH3BP5 RTN4 NAT1 RSPRY1 TATDN1 UBXN11 N4BP2L2 RIOK3 CLYBL TNFRSF21 PMM2 ATG7 ZNF827 PACSIN2 EFNA5 CENPP NUDT6 ADORA2B ANGPTL3 PPP3CA MIA3 SLC25A37 ADCY10 PROM1 IGF1 PHF12 HEG1 ZCCHC24 VNN1 RFNG GABRR2 STX18 LYPD1 GAS2L3 TRPC4AP CHERP EHMT1 PPP1R9B ATG16L1 TCF12 TRAF1 STIM1 SLC22A1 XPR1 MTHFS BKGD PDE4DIP MRPL23 MAT2B SMCO4 MARF1 DCTN1 CAPN2 RAB32 ACOT1 TDRD3 BMERB1 ADCY9 RNF130 IL31RA KIF9 PDE9A PTGFRN HIVEP2 SH3PXD2B ACSL5 ESR1 ACADS ABCC2 CASP8 TF BCAR3 CRADD RFTN1 PLCL2 AHCYL1 MYO1C SLC17A2 HIRA GNE TEDC1 LIMA1 TACC2 TNFRSF10A BTRC ATXN1 FZR1 WNK1 SUDS3 DUSP10 HPR MYEOV ARG1 PPTC7 ATM RMDN1 BBS9 ZBTB46 SLC26A3 PPM1B C2orf80 MATN2 TM2D3 RERE UGT1A10 CCDC12 BEST3 NOTUM CDK6 HSBP1 GLYAT SNX5 MMACHC ACAA1 ZSCAN12 DGKG SLC25A4 SLC30A1 SLC16A10 NEDD9 TBC1D8 MIER3 RIC1 UBE2QL1 CCDC146 PLIN4 NFYC MAPK1 TRAK2 ZNF775 CDC14B SLC35F2 C2 CUL9 MYO1D RAB8B SPNS3 RAB30 KRT7 TMEM176B TANC1 SC5D STN1 CNKSR3 CFAP90 SLC2A4RG NCOA2 SELE TMEM109 RAD23B MYO5C LMO7 PHLDB2 THRB NDFIP1 CLDN14 SGK3 SEL1L3 FBXO21 CDC42SE2 MBIP MRTFA NDEL1 TALDO1 PIPOX SMAD3 NAA25 CD82 ZNF609 LYVE1 ATP11B TANGO6 UQCC1 BPGM INSYN2A CCNG1 ZHX1 BHMT PDK4 C5 BABAM2 CSRNP1 TANK ME3 MACO1 GAB2 ICMT CDH23 KLF6 VPS35L ITGA2 ZNF407 PSMA2 PUM1 FLI1 GRAMD2B MPP3 CAP1 CHST3 PALLD CD14 CFDP1 JMJD1C PRTFDC1 S100A2 OTUD7B RGS12 NAT2 ATP6V1B2 TEAD1 GNG12 SNX9 MEIS2 ZNF655 WDR1 CYP2C8 TRAPPC12 ATOH8 SNX30 RFX2 RGL1 MAP2K5 DYNC2LI1 ATG13 ST6GAL1 VAV3 PBX3 SMAP1 UBE2E2 SH3BP2 PAPOLG ZNF217 NEDD4L FSIP1 NPHP3 SIM1 DCUN1D1 PINLYP VSNL1 RPL12 CCDC9 TRIP4 MYH9 RNF149 HLF SLC44A3 FNBP4 ADI1 VMP1 TBC1D9 SYNPO2 TOP2B SKAP1 GRB10 CCNY ABCG5 TRIM22 NUBPL ZNF365 PDHX RCAN1 NR2F6 EPB41L4B MAP3K7CL GRHL3 TNKS TANC2 ANKRD11 BAIAP2 TLE4 MGMT MED20 CEP68 THRAP3 ACSL1 DNAAF9 MRPL1 KNG1 SSBP3 TNRC6B ARHGAP18 UAP1 ACVR1B TACC1 UBR3 SLC1A5 APC SSBP2 PRMT7 C10orf62 LY75-CD302 CPD MEF2A SIRAL2 DNMBP CCS H3C10 CFHR4 PRKAB2 NCOA3 DENND6A TTR CADM1 CHD3 DYM CLIP1 MTOR EDEM2 ZNF710 LIMS2 EPAS1 AFF1 ELL2 CAMK2G ZNF148 DENND1B SALL1 SLAMF1 ITPR1 JOSD1 SLC25A10 TAGLN2 ANXA2 WDFY3 CUX1 ZC3H12C SPATA18 ARHGAP21 FUBP3 ATP9A PTPN9 GATA6 STAT5B ARHGAP1 ARL4D E2F5 TSPAN18 GGH EIF4EBP1
